Gene lists read by software from the paper's tables and supplementary files (Rummagene). Names were converted to human gene symbols, whatever the organism studied; row order is not kept.

Genes (20): RPL23, ATP5MK, EIF3E, TPT1, RPS15A, RPS27, RPL37A, COX7C, RPL32, UQCRB, ATP5PF, UQCRH, H3-3A, RPL34, ATP5PO, IFT52, NDUFS4, RPS7, LSM3, RPS27A
Column: ms9-88-0278.nxml-Table_2-Gene

Paper: PMC12768210
